Paper: PMC12644728 (part 3 of 5)
Source: Rummagene, which extracts columns of genes from supplementary tables. Genes are given as human symbols even where the study used another organism, and not in the table's order.

Column: 41598_2025_25463_MOESM5_ESM.xlsx-Table_S5_PanImmune_GeneSet-Unnamed_61
Genes (64): ALPL APOBEC3A APOBEC3G ARHGAP15 BAG1 CCL1 CCL18 CCL3L1 CCL7 CCR2 CD6 CISH CLEC5A CLEC7A CRTAM CST7 CTSS CXCR3 CXCR5 CYTH4 EDN2 EIF2AK1 F3 FCGR2B FRMD4A FYN GPR18 HLA-DMB ICOS IFNA13 IFNA6 IGL IL1B LAT LECT2 LILRB3 LY86 LYN MAOB MELK MMP17 MSC NFKBIE NPL PBK PBXIP1 PCNA PIK3CB PLA2G7 PRKCA PTGER2 RGS1 RPS14 S100A6 SH2D1A SKAP1 SLC2A5 SLC35B3 TC2N TFPI2 TMSB4X TRIM21 TSPAN31 UVSSA

Column: 41598_2025_25463_MOESM5_ESM.xlsx-Table_S5_PanImmune_GeneSet-Unnamed_62
Genes (58): ADGRE2 AMOTL1 ARHGAP11A CCL8 CD1B CD28 CD40LG CD59 CD7 CEACAM3 CENPW CORO1A CXCR4 CXCR6 DEFB119 EDN3 FABP3 FCGR2B FCGRT FZR1 GPR65 HDC HLA-DMA IFNA14 IFNA7 IL21 IL4R KIF15 KLRK1 MAP4K1 MKI67 MPP1 NR4A3 PCCA PF4 PGLYRP1 PIK3CD PIK3IP1 PLEKHO2 PLXDC1 PRSS1 RASGRP3 RPS15 SAMSN1 SHC2 SLA SLC2A1 SOCS1 SRSF2 TAP1 TBXAS1 TFEC TLR8 TNFRSF4 TRAF3IP3 TRIM22 UBASH3A XAB2

Column: 41598_2025_25463_MOESM5_ESM.xlsx-Table_S5_PanImmune_GeneSet-Unnamed_63
Genes (61): AKT3 ANAPC5 ANXA4 BIN2 CCL3L3 CCR5 CD320 CD5 CD8A CD96 CFP CIAPIN1 CLEC2D CST7 CXCR5 CYSLTR1 DEFB107A DHX58 DVL3 FADS1 FGF10 GPR84 HCLS1 ICOS IFNA16 IFNA8 IGSF6 IL4R IRAG2 KLRG1 KYNU MAP4K1 MMS19 MND1 MOCOS NLRC3 NTRK1 PF4V1 PIK3CG PIK3R5 PKM PLCG2 PRKCI PTGER2 RASGRP3 RPS15A SCPEP1 SEM1 SH2D1A SHC4 SLA SLAMF8 SLC25A27 SPARCL1 SPOCK2 TBC1D12 TCL1A TRIM5 TUBA4A WARS1 ZC3HAV1

Column: 41598_2025_25463_MOESM5_ESM.xlsx-Table_S5_PanImmune_GeneSet-Unnamed_64
Genes (61): ACTR3B ANAPC16 ANAPC7 BIN2 BIRC3 CCL4 CCL8 CD1C CD37 CD3G CD40LG CD8A CD8B CHST15 CLEC2D CNRIP1 CXCR6 CYSLTR2 DEFB105A FADS2 FGF2 FGL2 GPR18 HAVCR2 HLA-DOB IFNA10 IFNA17 IFNG IRAG2 KLRG1 LY9 MTFR2 PARVG PIK3R1 PIK3R5 PIM1 PLA2G7 PLAU PLCG2 PRKCB RAD51 RAP1GAP2 RHOB RPS16 RUBCNL SAV1 SH2D1A SHC3 SIT1 SKP1 SLAMF8 SLC22A3 SLC7A7 SNX10 SYK TMSB15A TP63 TRA2B TRAT1 UBE2L6 VNN2

Column: 41598_2025_25463_MOESM5_ESM.xlsx-Table_S5_PanImmune_GeneSet-Unnamed_65
Genes (58): ACKR3 ANAPC11 BIRC3 BST2 CCL20 CCL4L1 CD14 CD1A CD28 CD7 CD70 CDA CHST15 COL6A3 CPE CRTAM EDNRA FCGRT GPR65 GREM2 HTN3 IFITM1 IFNA13 IFNA21 ITK KIR3DL2 LILRB4 LIME1 LST1 MYBL2 NCAPG NCKAP1L PER2 PIK3IP1 PIK3R1 PIK3R2 PIK3R5 PPBP PRKCB PRKCH PSTPIP1 PTGIR RAD51B RNASE6 RPS17 S100B SDCBP SERPIND1 SHC1 SKAP2 SLC15A3 SPC25 SWAP70 TNFRSF4 TRAT1 UMPS USP18 ZBED2

Column: 41598_2025_25463_MOESM5_ESM.xlsx-Table_S5_PanImmune_GeneSet-Unnamed_66
Genes (59): ADA2 AIF1 APOBEC3G APOC1 AQP9 BST1 CCL4L2 CD19 CD2 CD300A CD6 CD72 CD86 CLEC7A CXCL10 CXCL8 CYSLTR1 DAPK2 DEFB129 DLX4 EDNRB FDPS GAB3 GNLY GRB2 HCLS1 IFITM1 IFNA14 IFNG KIR2DS4 LAG3 MAP1B MRTO4 NCAPG2 NCOR2 NOTCH2 NPL PASK PIK3IP1 PIK3R1 PIK3R2 PIK3R3 PLK1 PROK2 PRR5L PSTPIP1 RAD21 RAD51D RPS18 RYR1 S100A13 SIDT2 SLC31A2 SORL1 SPAG9 STXBP3 VNN1 XAF1 ZAP70

Column: 41598_2025_25463_MOESM5_ESM.xlsx-Table_S5_PanImmune_GeneSet-Unnamed_67
Genes (56): APOL3 ATR BSG CCL5 CCND2 CD1E CD3D CD3E CD3G CD52 CD86 CER1 CIITA CXCL14 CYSLTR2 DEFB127 DHRS7 DMC1 EGFR FLNC FYB1 IFNA16 IL18R1 KIR2DL1 KLRB1 LECT2 LST1 LTC4S LY9 MS4A1 NDC80 NPL NUDT15 PDE9A PIK3CA PIK3R2 PIK3R3 PLEK PTPRCAP RBP1 RFC3 RNASE2 RPS19 RUNX3 S100A6 SELL SHMT2 SLCO2B1 SOS1 SPIB STX7 THUMPD2 TLR8 ZBTB10 ZC3HAV1 ZNFX1

Column: 41598_2025_25463_MOESM5_ESM.xlsx-Table_S5_PanImmune_GeneSet-Unnamed_68
Genes (53): ACKR1 APOBEC3G AZU1 CASP1 CCL7 CD22 CD247 CD5 CGA CPA3 DDAH2 DEFB119 ENG FBXO30 FMNL1 FTL FYCO1 FYN GNAI1 IFNA17 IL7R KIR2DL3 LAG3 LEF1 MMP11 MS4A6A NCKAP1L NEK2 PDE4D PF4 PGM2 PIK3CB PIK3IP1 PIK3R3 PMEPA1 PRKDC PVRIG RASGRP2 RFC4 RPS2 S100P SAA1 SAMSN1 SH3BP5 SIRPG SNX10 SOS2 STX2 TMCC2 TNFRSF4 TRIB2 VNN2 XRCC2

Column: 41598_2025_25463_MOESM5_ESM.xlsx-Table_S5_PanImmune_GeneSet-Unnamed_69
Genes (52): CCL8 CCND2 CD27 CD38 CD3G CD48 CD7 CGB1 COL1A2 CR1 CST7 DBNDD1 DEFB107A DHX58 EDNRA EPOR FGL2 FOXF2 GABARAPL1 GPR171 HAPSTR1 HRAS IFNA21 IL4R KIR2DL4 LILRA4 NUF2 P2RY14 PCYT2 PF4V1 PIK3CA PIK3CD PTGIR PWWP3B RAD21 RASSF5 RPS20 RRM2 S100A12 S100A7 SAA2 SELPLG SETBP1 SHC2 SIGLEC10 SIT1 SPI1 STK4 THEMIS2 TNFSF15 TPSAB1 XRCC3

Column: 41598_2025_25463_MOESM5_ESM.xlsx-Table_S5_PanImmune_GeneSet-Unnamed_70
Genes (54): AIM2 ATP8B4 BCL7A CCND2 CD1A CD28 CD320 CD33 CD40LG CD8A CGB2 CLEC4M CLIC2 COL23A1 CPQ DEFB104A DEFB105A EBI3 EDNRB ESR1 FGD2 GABBR1 IFNG IL32 ITPR1 KIR3DL1 KRAS LAIR1 LAIR2 LIME1 LYZ NCAPG NUSAP1 PCSK5 PIK3CB PIK3CG PLAU PLEKHG3 PRKN RAD52 RB1 RCSD1 RPS21 RSAD2 SBDS SEC31B SEMA4B SHC4 SIRPG SNRPB SORBS2 STK38L TBXAS1 ZYX

Column: 41598_2025_25463_MOESM5_ESM.xlsx-Table_S5_PanImmune_GeneSet-Unnamed_71
Genes (54): ACAP1 ACHE AKT3 ANKRD55 APOL3 BIRC3 CD19 CD3G CD40LG CD48 CD52 CD80 CD8B CGB5 CLEC2D CTSW CYTIP DEFB126 EGFR ESR2 ETS1 FERMT3 FLT3LG GATM GPNMB IFI27 IGH KIR2DL1 KIR3DL2 KLRC3 MNAT1 NPM2 NRAS OIP5 PAG1 PGLYRP1 PIK3CD PPBP PRR5L RAD54L RBL1 RCSD1 RGS18 RND3 RPS23 SEL1L3 SEMA3A SERPIND1 SHC3 ST3GAL6 STEAP4 STIL TLR8 ZCCHC24

Column: 41598_2025_25463_MOESM5_ESM.xlsx-Table_S5_PanImmune_GeneSet-Unnamed_72
Genes (52): AKT1 ANKRD55 ARAF CAMP CCL18 CCR2 CD19 CD3E CD70 CD86 CGB7 CLEC4A DEFB106B DEFB129 ENG ESRRA FCER1G FFAR2 FRMD8 GAB3 GGH GZMB HLA-DOA HOXB13 IGSF6 ITK KIR2DL2 KLRC1 LTB MS4A1 NCF2 NUP35 OPTN PARPBP PIK3CG PYGL RAD54B RBL2 RHOH RPS25 SCRN1 SELL SEMA3B SH2D1A SHC1 SKP2 SLAMF1 SRGN SULT1C2 THBS1 TMEM140 ZNF704

Column: 41598_2025_25463_MOESM5_ESM.xlsx-Table_S5_PanImmune_GeneSet-Unnamed_73
Genes (51): ADA2 AKT2 AKT3 ARMCX1 BBS12 BIN2 BRAF BRCA1 CCND1 CCR3 CD27 CD33 CD3D CD40LG CD86 CDKN2A CGB8 CLEC7A DEFB104B DEFB127 DISC1 DPP4 EPOR ESRRB FAM78A FNBP1 GLS GRB2 HLA-F ICAM3 IFT25 KIR2DL3 KLRC2 LILRB2 LY86 LY9 MED13L OLAH PBK PPP6R1 PROK2 RHOG RPS27A SASH3 SAV1 SEMA3C SIK1 SLAMF1 SOX11 SQOR TNFAIP2

Column: 41598_2025_25463_MOESM5_ESM.xlsx-Table_S5_PanImmune_GeneSet-Unnamed_74
Genes (46): AIM2 AKT1 ANAPC1 APOL3 BTK C1orf54 CCL14 CD37 CD38 CD8A CER1 CHGA DEFB107B DIXDC1 DUSP2 ESR1 ESRRG EVI2B GNG11 GZMM HLA-B ICAM1 IL18 KIR2DL4 KLRC3 MAP3K8 NSG1 PCNA RAF1 RNASE2 RPS28 S100P SAMD9 SEMA3D SH2D1A SLC15A3 SLC45A4 SOS1 SPTLC2 SQLE STAT4 SULF1 TIGIT TNFRSF1B VAV1 ZNF207

Column: 41598_2025_25463_MOESM5_ESM.xlsx-Table_S5_PanImmune_GeneSet-Unnamed_75
Genes (46): AKT2 AURKA B2M C9orf40 CD27 CD37 CD38 CD3G CGA CHGB CREB5 DICER1 DLEU7 DOK2 ESR2 EVI2A FGFR1 GLRX GPLD1 HLA-E ID3 KIR2DS1 KLRD1 LAMA4 LEF1 MAN1C1 MAP3K14 MICA MMP25 NR4A2 PGLYRP3 PLK4 RAD50 RPS29 RUBCNL S100A7 SAA1 SEMA3E SIRPG SKP1 SOS2 SPRR1B SSTR1 SYT17 TNFSF13B TNIP3

Column: 41598_2025_25463_MOESM5_ESM.xlsx-Table_S5_PanImmune_GeneSet-Unnamed_76
Genes (45): ABI3BP ACP5 C1orf54 CD160 CD244 CD247 CKLF CRTAM CYTIP DEFB104A DOCK2 DVL1 EGR2 ENTPD1 ESRRA EVI5L FGFR2 GSN GZMB HRAS IPO4 ITM2A KIR2DS3 LTA MAP3K8 METRNL MICB MRE11 NPTXR PDCD1 PGLYRP2 POLE2 REPS2 RPS3 RRAS2 SAA2 SEMA3F SKP2 SLA SP140 SPRED1 TAF2 THRB TRPV2 XK

Column: 41598_2025_25463_MOESM5_ESM.xlsx-Table_S5_PanImmune_GeneSet-Unnamed_77
Genes (45): BUB1 C3orf70 CD2 CD40 CD69 CGB1 CIITA CLCF1 CTLA4 CYTH4 DEFB126 EGFL6 ESRRB FARSB FCER1G FCGR2B FGFR3 H2AZ1 HESX1 KIR2DS4 KRAS MAP3K14 MAP7D1 MMP25 NBN NPDC1 P2RX5 PAK2 POLQ RETREG1 RFX5 RNF141 RPS3A S100A10 SBDS SEMA3G SEMA4D SP140 SPINT2 STX3 TARS1 TRIB2 TUBB6 TYMP ULBP3

Column: 41598_2025_25463_MOESM5_ESM.xlsx-Table_S5_PanImmune_GeneSet-Unnamed_78
Genes (45): ACP5 ADGRE5 AIF1 BTN3A2 BUB1B CCR2 CD47 CD79A CGB2 CLEC11A CXCR3 CYBB DDR1 DEFB106B EIF4G1 ESRRG FGFR4 FLVCR2 HAS2 ITGB2 KIR2DS5 LAIR2 LCP2 MICA NOL4L NRAS PDCD1 PKIB PSMB3 PTPN6 PTTG1 RASGRP2 RBBP8 RNASE6 RPS5 S100A2 SEMA3A SEMA4A SP140 TARP TCF7 TIPARP TRAF3 TYROBP ULBP2

Column: 41598_2025_25463_MOESM5_ESM.xlsx-Table_S5_PanImmune_GeneSet-Unnamed_79
Genes (46): ACAP1 APOBEC3G ARAF BTN3A3 CBLC CCL5 CD48 CGB5 CMA1 CNN1 COL14A1 COL6A1 CTLA4 CXCL9 DEFA1 DEFB104B DEFB125 FGFR1 FGFRL1 FYB1 HDAC5 HK3 KIR3DL1 LY86 MICB MUS81 NELL2 P2RY14 PLEKHF1 RAB8A RACGAP1 RGS22 RIPK2 RPS6 SEMA3B SEMA4B SKA1 SLCO5A1 SOS2 TASL TBC1D10C TFDP1 TK1 TOMM40 ULBP1 VSIG4

Column: 41598_2025_25463_MOESM5_ESM.xlsx-Table_S5_PanImmune_GeneSet-Unnamed_80
Genes (42): ADGRE1 BRAF CASP1 CBL CD53 CGB7 CHD7 CMTM1 CTSS CXCR6 CYTIP DCANP1 DEFB107B DEFB123 DYSF EME1 FGD1 FGFR2 FLT1 GZMM HECA IL18 KIR3DL2 KLRK1 LAIR1 MFSD11 NBPF14 NFYA PKM PTPN6 RAD51 RASGRP3 RHOH RIPOR2 RPS7 SEMA3C SEMA4C SORL1 SYTL5 TFDP2 TMPO TNFRSF9

Column: 41598_2025_25463_MOESM5_ESM.xlsx-Table_S5_PanImmune_GeneSet-Unnamed_81
Genes (42): A1CF APOBEC3B C16orf54 CBLB CBLC CD1C CD69 CDK18 CGB8 CMTM2 CSF1R DACT1 DEFB105B EFNA1 EME2 FGFR3 FLT3 FYB1 GPR18 HCST HMGB1 IFI30 KLRC1 NAP1L5 NCOR2 NFYB PGGHG PGLYRP3 PLAUR RAD51AP1 RAF1 RHOBTB2 RPS8 SEMA3D SEMA4D SNX20 SORBS2 SYT1 TGFB1 TOP2A VCAN VNN2

Column: 41598_2025_25463_MOESM5_ESM.xlsx-Table_S5_PanImmune_GeneSet-Unnamed_82
Genes (39): BTLA CBL CD48 CD72 CHGA CLEC4A CMTM3 DEFB132 FGFR4 FLT4 GEN1 GSPT1 HMGCS1 IL18R1 IL2 JCHAIN KLRC2 MARVELD2 MICA MYBL1 NAP1L5 NFYC NIBAN3 P2RX1 PGLYRP2 PHLDA2 RASGRP1 RGS13 RPS9 RRM1 SEMA3E SEMA4F SOD2 SYNPO TGFB2 TNFSF13B TRAF3IP3 TREM1 ZBP1

Column: 41598_2025_25463_MOESM5_ESM.xlsx-Table_S5_PanImmune_GeneSet-Unnamed_83
Genes (37): CBLB CCRL2 CD244 CD74 CD86 CHGB CMTM4 FANCA FGFRL1 FPR1 GAS1 HMGN2 IL4 JAML KLRC3 LCN12 LGMN LPAR6 LST1 MCM3 MICB MPP7 MS4A6A NDE1 PGPEP1 RFX5 RPSA RRM2 S100A10 SCRN1 SEMA3F SEMA4G SOCS6 TGFB3 TRAT1 TTK UBD

Column: 41598_2025_25463_MOESM5_ESM.xlsx-Table_S5_PanImmune_GeneSet-Unnamed_84
Genes (34): ACAP1 CD79A CD84 CKLF CMTM5 DHFR DNAL4 DPYSL3 FANCB FGR FLT1 FPR2 ID2 IFI30 IL2 IL5 KLRD1 LRP8 MAK MATN2 PGLYRP4 PPP3CA PSMB8 RCSD1 RGMA S100A2 SEMA3G SEMA5A SHCBP1 SLC15A4 SNX24 TAP2 TP53 ULBP3

Column: 41598_2025_25463_MOESM5_ESM.xlsx-Table_S5_PanImmune_GeneSet-Unnamed_85
Genes (34): ADA2 ADAMTS9 C1QA CCDC80 CD74 CD79B CLCF1 CMTM6 DEFB125 DSCC1 FANCC FLT3 FSHR ID3 IL10 IL4 LTA MARCKS MLLT3 NPL NR4A2 PPP3CB PSMC1 RALGPS2 RNF41 S100A11 SEMA4A SEMA5B SKA1 SNX2 TAS2R38 TREML2 TTK ULBP2

Column: 41598_2025_25463_MOESM5_ESM.xlsx-Table_S5_PanImmune_GeneSet-Unnamed_86
Genes (36): BRCA2 CD68 CDKN2D CIITA CLEC11A CMTM7 DEFB123 E2F8 FLT4 GALR2 GPR183 ID2 IDI1 IFNG IL5 MEN1 NPIPB15 PLEK PLEKHG3 PPP3CC PSMC2 RALGPS2 S100A5 SEMA4B SEMA6A SLFN5 SMC2 SNAPC3 SNRPD2 SNX10 TENM2 TSPYL5 UBASH3A ULBP1 WEE1 ZAP70

Column: 41598_2025_25463_MOESM5_ESM.xlsx-Table_S5_PanImmune_GeneSet-Unnamed_87
Genes (35): BTNL8 CCL5 CCNG2 CD53 CDS1 CMA1 CMTM8 CSF2 DCHS1 DEFB105B DUSP6 FANCD2 FPR1 GALR3 H2AZ1 IFRD2 IL10 IRF8 KLRK1 MATN2 MICA PPP3R1 PSMC3 RALGAPB S100A3 SEMA4C SEMA6B SHCBP1 SLF1 SPC25 TOB1 TYMP UXT VPS18 YWHAB

Column: 41598_2025_25463_MOESM5_ESM.xlsx-Table_S5_PanImmune_GeneSet-Unnamed_88
Genes (34): CACHD1 CD28 CD4 CD52 CDK2 CMTM1 CNTF CYBB DEFB132 EVI2B FANCE FPR2 GCGR HCST IDO1 IFNG IGBP1 IL2RB MAST4 MICB PPP3R2 PSMC4 PTPRC RAB30 S100A1 SEMA4D SEMA6C SLC7A5 SLC9A6 SOBP ST14 STIL TNF YWHAE

Column: 41598_2025_25463_MOESM5_ESM.xlsx-Table_S5_PanImmune_GeneSet-Unnamed_89
Genes (34): ANP32E AOC3 BPIFB3 BRD4 CD37 CD48 CDK4 CHP2 CMTM2 CORT CSF2 CTSC CYTIP DEFB128 FANCF FPR2 GHR GNPTAB GUF1 IL1R1 MAPKAPK5 NCLN NFYA NHERF1 PDE9A PSEN2 PSMC5 S100A11 SEMA4F SEMA6D STMN1 TIGIT TPSAB1 YWHAG

Column: 41598_2025_25463_MOESM5_ESM.xlsx-Table_S5_PanImmune_GeneSet-Unnamed_90
Genes (33): AOAH CD244 CD33 CHIT1 CMTM3 CRH DEFB108B ELSPBP1 FANCG FSHR GHRHR IL6ST KIF18A LCN12 MAP7D1 NDN NFAT5 NFYB PLEKHO1 PRKCE PSMC6 RASGRP1 REC8 SEMA4G SEMA7A SLC1A3 SLC7A7 STING1 TCF19 TNF VCF1 YWHAH ZWILCH

Column: 41598_2025_25463_MOESM5_ESM.xlsx-Table_S5_PanImmune_GeneSet-Unnamed_91
Genes (31): CD300LF CDC7 CDK4 CLIC2 CMTM4 CSF1 DOCK9 DYNLT1 FANCI GALR2 GHSR HCK HTN1 IL7R MAN1C1 NFATC1 NFYC PDK1 PGLYRP4 PPM1D PPP3CA PRICKLE1 PSMD1 RNASE6 SEMA5A SLC6A8 SLIT1 TBC1D10C TK1 YWHAZ ZBED2

Column: 41598_2025_25463_MOESM5_ESM.xlsx-Table_S5_PanImmune_GeneSet-Unnamed_92
Genes (31): BRIP1 CCL4 CCR1 CCR5 CDC45 CMTM5 CSF2 GALR3 GIPR IMP4 LGMN LMBR1L LRRC2 MAL NFATC2 NPC2 PLCG1 PPP3CB PRCP PSMD2 RAC1 RASGRP1 S100A11 SEMA5B SLC25A40 SLC43A3 SLIT2 SMAD9 STAP1 TOP2A ZBTB17

Column: 41598_2025_25463_MOESM5_ESM.xlsx-Table_S5_PanImmune_GeneSet-Unnamed_93
Genes (32): AOC1 ATP6V0A1 C3AR1 CARD11 CCR5 CHPF CMTM6 CSF3 FANCL FKBP8 GCGR GLP1R INSIG1 LYAR MCC NFATC3 NKG7 PDK1 PPP3CA PPP3CC PRKCQ PSMB8 PSMD3 RAD54L RHOC S100A5 S100A7A SEMA6A SLC39A8 SMC1A TNC TPX2

Column: 41598_2025_25463_MOESM5_ESM.xlsx-Table_S5_PanImmune_GeneSet-Unnamed_94
Genes (30): C3AR1 CCR6 CCT5 CDC7 CLMP CMTM7 CSH1 DEFB118 FANCM GHR GLP2R HMBOX1 IPO4 LTBP4 NFATC4 PIK3CG PLCG1 POU2F2 PSMC1 PSMD4 PTGER2 RGS20 S100A3 SEMA6B SLAMF1 SLC38A6 TRIP13 TTF2 TYMP VPS53

Column: 41598_2025_25463_MOESM5_ESM.xlsx-Table_S5_PanImmune_GeneSet-Unnamed_95
Genes (31): C1QC CCR7 CDC45 CMTM8 COLEC12 CSH2 DAPK1 GHRHR GNRHR GRINA GZMA ITGA6 LCP2 LRIG1 MYL9 PALB2 PDIA4 PIR POU2AF1 PPP3R1 PRKCA PRKCQ PSMC2 PSMD5 RFX3 S100A1 SEMA6C SLC36A1 TMC5 TTK XCL1

Column: 41598_2025_25463_MOESM5_ESM.xlsx-Table_S5_PanImmune_GeneSet-Unnamed_96
Genes (30): ACTL6A ALOX5AP BAALC C1QB CMKLR1 CNTF CSHL1 DEFB128 GHSR GPR17 IDH2 ITPKB LPIN2 MAD1L1 MOB3B NCOR2 POLD4 PPP3R2 PRKCB PSMC3 PSMD7 RAD51C RBP4 RORA SEMA6D SLC31A2 SNRPA TMSB4Y TYMS XCL2

Column: 41598_2025_25463_MOESM5_ESM.xlsx-Table_S5_PanImmune_GeneSet-Unnamed_97
Genes (29): AKTIP APOLD1 C1QA CHP2 COL4A1 CORT CSF1R CSPG5 CUL1 DEFB108B DEFB131A GGH GIPR GPR32 IL13RA1 JAG1 KDM4B LPAR6 PLN PNOC PRKCG PSMC4 PSMD8 RBM14 RNASE6 SEMA7A SLC2A5 UBE2C XRCC6

Column: 41598_2025_25463_MOESM5_ESM.xlsx-Table_S5_PanImmune_GeneSet-Unnamed_98
Genes (29): APOE BLTP1 BTK CCNA2 CCNB3 COL4A3 CORO1C CRH CTF1 DEFB134 GLP1R GPR33 HCAR2 HTN1 LILRB1 LPAR2 NELL2 NFAT5 PDLIM7 PMEPA1 PSMC5 PSMD10 SH2D1B SLC29A1 SLIT1 SPOCK1 UHRF1 VMP1 XRCC5

Column: 41598_2025_25463_MOESM5_ESM.xlsx-Table_S5_PanImmune_GeneSet-Unnamed_99
Genes (29): APOC1 BIN2 CCN2 CCNB1 CD3D CDC14B COL10A1 COL14A1 CSF1 DEFB130A GLP2R HNF4A KIT LINS1 LMBR1L NFATC1 PITPNC1 PLEK2 PMAIP1 PRKDC PSMC6 PSMD11 SH2D1A SLC20A1 SLIT2 SPACA1 SPEG TCL1A ZWILCH

Column: 41598_2025_25463_MOESM5_ESM.xlsx-Table_S5_PanImmune_GeneSet-Unnamed_100
Genes (28): ARHGAP9 BCL2L1 CD27 CD52 CDC14A COL11A1 CRYAB CSF2 CTSG DEFB124 GNRHR HNF4G IFNGR1 KLHL5 LIG4 LIMA1 LPIN2 NFATC2 PLPP5 PRC1 PSMD1 PSMD13 RAB30 S100A7A SLC1A3 TNC TPM3 ZWINT

Column: 41598_2025_25463_MOESM5_ESM.xlsx-Table_S5_PanImmune_GeneSet-Unnamed_101
Genes (28): ARHGAP30 CCNB2 CDC23 CORO1C CSF1R CSF3 CX3CL1 DEFB118 DEFB121 GARIN1B GPER1 HTR3A IFNGR2 LDB1 LEPROTL1 LHFPL2 NFATC3 PLEKHO1 PSMD2 PSME1 RTKN2 SEMA4B SIGLEC10 SLC18B1 SLC25A44 SRPX TYMP XRCC4

Column: 41598_2025_25463_MOESM5_ESM.xlsx-Table_S5_PanImmune_GeneSet-Unnamed_102
Genes (28): ANKIB1 ARHGAP25 C1orf54 CCNE2 CDC16 COLEC12 CSF2RA CSH1 CXCL1 DCLRE1C DEFB116 DENND5B EML1 ERLIN1 FHIT GPR17 HTR3B IFNA1 IL4I1 LDLR LEF1 NFATC4 PLEKHF2 PSMD3 PSME2 SLC11A2 TNS4 XCL1

Column: 41598_2025_25463_MOESM5_ESM.xlsx-Table_S5_PanImmune_GeneSet-Unnamed_103
Genes (27): APBB1IP ARHGEF3 CCNA2 CSF2RB CSH2 CXCL10 DEFB115 EXO1 GNB2 GPR32 HTR3C IFNA2 IKZF1 LDHB LIPA NHEJ1 PAICS PDE4D PLCG2 PRKCA PSMD4 RELB RERG SKAP2 TMSB4Y TRAT1 XCL2

Column: 41598_2025_25463_MOESM5_ESM.xlsx-Table_S5_PanImmune_GeneSet-Unnamed_104
Genes (28): AOAH AURKB CCNA1 CSHL1 CSK CXCL11 DEFB114 DEFB131A GPR33 HSPA1A HTR3D IFNA4 IGH LDHA LMNB2 NUDT1 OSR2 PIK3C2B PPP1R3C PRKCB PSMD5 RFX5 SH2B3 SIRPA SLC39A8 TPRKB UVRAG WDFY4

Column: 41598_2025_25463_MOESM5_ESM.xlsx-Table_S5_PanImmune_GeneSet-Unnamed_105
Genes (26): AIF1 CCNB1 CSNK1A1 CSPG5 CXCL12 DEFB113 DEFB134 DUT HTR3E IFNA5 ITK LCP2 LOXL2 LRR1 PIK3AP1 PRKCG PSMD7 PTGDR2 PTTG1 RFXAP SELPLG SHMT1 SKA2 TIAM2 TSPAN3 WIPF1

Column: 41598_2025_25463_MOESM5_ESM.xlsx-Table_S5_PanImmune_GeneSet-Unnamed_106
Genes (27): ADAP2 C5AR2 CCND2 CH25H CSF3R CSRP1 CTF1 CXCL13 DEFB112 DEFB130A IFNA6 IFNAR1 LCK LPIN1 MYBL1 PARP14 PEA15 PSMD8 RRM2B RUBCNL SH2D1B SHBG SLC10A2 SYNE2 TMEM139 TNFRSF9 TRIP13

Column: 41598_2025_25463_MOESM5_ESM.xlsx-Table_S5_PanImmune_GeneSet-Unnamed_107
Genes (26): ADGRE5 CCBE1 CCN2 CCND3 CD46 CST3 CTSZ CXCL14 DEFB110 DEFB124 HNF4A HSPB8 IFNA7 IFNAR2 KIF23 LAT LEPROTL1 LRIG2 PCCA POLB PSMD10 SH2D1A SH3BP2 SH3BP5L SIRPG TAP1

Column: 41598_2025_25463_MOESM5_ESM.xlsx-Table_S5_PanImmune_GeneSet-Unnamed_108
Genes (25): ADA2 APOBEC3B BRCA2 BUB1B CCNE1 CTLA4 CTSG CXCL16 DEFB121 HLA-DPB1 HNF4G IFNA8 IFNGR1 KLRK1 LRP1 NCF1 NFE2 PAX5 PID1 POLG PSMD11 SH2B3 TAFA4 TAP2 TMSB15B

Column: 41598_2025_25463_MOESM5_ESM.xlsx-Table_S5_PanImmune_GeneSet-Unnamed_109
Genes (24): ACTN1 BMPER CCNH CELF2 CHI3L2 CTSG CX3CL1 CXCL17 DEFB116 F5 HTR3A IFNA10 IFNGR2 KLRG1 LSM3 MTFR1 PARP14 POLD1 PSMD13 RUNX3 SAR1A SGPL1 TAPBP TTC28

Column: 41598_2025_25463_MOESM5_ESM.xlsx-Table_S5_PanImmune_GeneSet-Unnamed_110
Genes (26): AQP3 C1QC CTSH CXCL1 CXCL2 DEFB115 ESPL1 FPR3 HTR3B IFNA1 IFNA13 IGF1R KLRB1 LSM4 PALM2AKAP2 PKMYT1 POLE POLR3K PSME1 S100P S100Z SGMS1 STON1 THBS1 YPEL4 ZYG11B

Column: 41598_2025_25463_MOESM5_ESM.xlsx-Table_S5_PanImmune_GeneSet-Unnamed_111
Genes (26): ABCG2 CTSS CXCL10 CXCL3 DEFB114 DLGAP5 FYB1 GSAP HTR3C IFNA14 IFNA2 IGF2R JAKMIP1 JAKMIP3 KLRC4 LSS MAVS MRPS28 OSBPL10 PCNA PRKCQ PSME1 SECTM1 SGK1 SMC3 TALDO1

Column: 41598_2025_25463_MOESM5_ESM.xlsx-Table_S5_PanImmune_GeneSet-Unnamed_112
Genes (25): AP3B1 ARHGAP45 BLK CCNB2 CDK1 CTSW CXCL11 CXCL5 DEFB113 DENND1C HTR3D IFNA16 IFNA4 IL10RA ITPKB LUM NAGA NUP107 ODC1 PSME2 REV3L RSU1 S100A14 SETDB2 ZSCAN18

Column: 41598_2025_25463_MOESM5_ESM.xlsx-Table_S5_PanImmune_GeneSet-Unnamed_113
Genes (26): CCNE2 CLIC4 CXCL12 CXCL6 CYBA CYTIP DEFB112 GPSM3 HLA-DRB3 HTR3E IFNA17 IFNA5 IL10RB ITM2A KRT6C LCN10 LYAR MAD2L2 MELK NUP88 PSME2 RFXANK SAP30 SCIN SERPINE2 TUBG1

Column: 41598_2025_25463_MOESM5_ESM.xlsx-Table_S5_PanImmune_GeneSet-Unnamed_114
Genes (25): BUB3 C14orf132 C3AR1 CD52 CXCL13 CXCL9 CYBB DEFB110 GINS1 HUWE1 IFNA21 IFNA6 IFNAR1 IL11RA ITK MAF NKG7 PNN POLH PSMD6 RELB S100A16 SERPINB8 TSEN54 ZNF713

Column: 41598_2025_25463_MOESM5_ESM.xlsx-Table_S5_PanImmune_GeneSet-Unnamed_115
Genes (25): CCN1 CD6 CDC6 CXCL14 CYLD DEFB136 FAM167A IFNA7 IFNAR2 IFNB1 IL12RB1 ITGA6 MAN1A1 NAA50 NFKBIE PIP4P2 POLI PSME3 PTTG1 RFX5 SERPINB1 SIMC1 SOCS3 TM4SF1 TMSB15B

Column: 41598_2025_25463_MOESM5_ESM.xlsx-Table_S5_PanImmune_GeneSet-Unnamed_116
Genes (23): C1QB CDC20 CXCL16 CYP11A1 DAPP1 DEFA1 ESPL1 GABARAPL1 IFNA8 IFNAR1 IFNGR1 IL12RB2 INPP4B MAP3K8 NCF4 POLQ PSMD14 RFC3 RFXAP SPDYE8 TMCC2 WASF3 ZC3HAV1L

Column: 41598_2025_25463_MOESM5_ESM.xlsx-Table_S5_PanImmune_GeneSet-Unnamed_117
Genes (22): C15orf62 CDK1 CLEC4M CXCL17 DEFA3 DGKA FIG4 IFNA10 IFNAR2 IFNGR2 IL10RA IL13RA1 INPP4A MAPRE1 MYL6 NCAPD2 NCF1 PAPLN POLK S100Z SLC10A2 VNN2

Column: 41598_2025_25463_MOESM5_ESM.xlsx-Table_S5_PanImmune_GeneSet-Unnamed_118
Genes (24): CDC6 COLEC12 CXCL2 CXCR6 DBN1 DEFA5 FYN IFI30 IFNA13 IFNAR1 IGF1R IL13RA2 IL7R KIF14 MAVS MBP MCM7 MUC5B POLL RIPK2 SEMA6A SRGAP2 TAP1 TNFSF10

Column: 41598_2025_25463_MOESM5_ESM.xlsx-Table_S5_PanImmune_GeneSet-Unnamed_119
Genes (23): ACKR1 ATP1A1 AZU1 CD300LF CDC20 CXCL3 DEFB1 DNASE1L3 FCGR2B IFNA14 IGF2R IL15RA IL6ST MAGOHB MCM3 NAP1L1 PDK1 PIMREG POLM PROCR SELPLG TAP2 TNFRSF10D

Column: 41598_2025_25463_MOESM5_ESM.xlsx-Table_S5_PanImmune_GeneSet-Unnamed_120
Genes (24): ADGRG6 ADRM1 BCL7A CDC25A CXCL5 DEFB103A DNMT1 DUSP16 FAM89B IFNA16 IL10RA IL17RA IL6R MCM7 NANS NRBF2 POLN S100A14 S100G SELL SH2D1A TAPBP TMEM150C TNFRSF10C

Column: 41598_2025_25463_MOESM5_ESM.xlsx-Table_S5_PanImmune_GeneSet-Unnamed_121
Genes (23): ACVR1B CCN2 CDC25B CENPU CXCL6 DEFB104A DOCK2 ECPAS FEN1 GBP1 IFNA17 IL10RB IL17RB IL32 LCN10 MEF2D RAI2 RHOH SCPEP1 TCHHL1 THBS1 TNFRSF10B TOMM40

Column: 41598_2025_25463_MOESM5_ESM.xlsx-Table_S5_PanImmune_GeneSet-Unnamed_122
Genes (23): CCN1 CD8A CDC25C CDCA4 CXCL9 DKK1 DOK1 FAN1 IFNA21 IL11RA IL17RC IL18R1 MET MYO1E OSBPL10 RGS10 S100A16 SCP2 SYNE2 TINAGL1 TNFRSF10A TRPC4AP TSPAN7

Column: 41598_2025_25463_MOESM5_ESM.xlsx-Table_S5_PanImmune_GeneSet-Unnamed_123
Genes (23): CCN1 CD200 CD209 CDC27 CFAP74 DEFB136 DRP2 EBI3 FASLG IFITM1 IFNB1 IFNGR1 IL17RD INPP4B JAKMIP1 KLRC4 MFGE8 MRGPRF MT3 MYBL2 SCD TREX1 ZNF185

Column: 41598_2025_25463_MOESM5_ESM.xlsx-Table_S5_PanImmune_GeneSet-Unnamed_124
Genes (23): ABCA8 AP3B1 CD38 CXCR2 DEFA1 DEFB136 DTNB EDN1 EXO1 FAS ID2 IFNAR1 IL12RB1 IL17RE MKKS MTHFD1 MTSS1 RBX1 RHOH SCAMP2 SLC22A17 TRABD2A UBXN1

Column: 41598_2025_25463_MOESM5_ESM.xlsx-Table_S5_PanImmune_GeneSet-Unnamed_125
Genes (21): APTX CAMP CHIC1 DEFA3 EDN2 ERAP1 GPR174 GPR183 GZMB HSPA1L IFNAR2 IL12RB2 IL18R1 MNAT1 MTPN PSMD12 RBMS1 RFXANK SAT1 SH3BP5 WFIKKN1

Column: 41598_2025_25463_MOESM5_ESM.xlsx-Table_S5_PanImmune_GeneSet-Unnamed_126
Genes (23): CEBPB DEFA5 DEFB110 EDN3 EFNA1 ENDOV HOXB2 IL13RA1 IL18RAP MAL MRPL12 MRTFB MS4A1 MYBL2 NBEA PRF1 PSMB9 PSMD6 SAMSN1 TAPBPL TFEC TNFSF10 WFDC2

Column: 41598_2025_25463_MOESM5_ESM.xlsx-Table_S5_PanImmune_GeneSet-Unnamed_127
Genes (22): CASP3 CKLF DEFB1 EFNB1 EGF ERAP2 FAM13C GNA12 GZMK IL13RA2 IL1R1 IL6 MRPL37 MRPL49 PSME3 RAB43 SAMHD1 SLFN12L SNCA TNFRSF10D UBE2A ZC3HAV1L

Column: 41598_2025_25463_MOESM5_ESM.xlsx-Table_S5_PanImmune_GeneSet-Unnamed_128
Genes (21): ATP13A4 BID DEFB103A EMP3 EPGN FASLG GPSM3 IKBKG IL15RA IL1R2 MOB3B MRPS16 NRIP3 PALM2AKAP2 PSMD14 SAMD9L SETBP1 TNFRSF10C UBE2B ULBP3 UMODL1

Column: 41598_2025_25463_MOESM5_ESM.xlsx-Table_S5_PanImmune_GeneSet-Unnamed_129
Genes (19): CLEC4M DEFB104A ENPEP EPO EZR GIPC1 IL1RAP IL2RB ITPKB LDOC1 MMP11 MRPS28 NKG7 RAD18 S1PR1 TGFB1 THEMIS TNFRSF10B ULBP2

Column: 41598_2025_25463_MOESM5_ESM.xlsx-Table_S5_PanImmune_GeneSet-Unnamed_130
Genes (18): DHRS9 DUSP2 EPHB2 EREG FYB1 GIMAP4 GPLD1 IFI30 IL17RA IL33R IRF8 MSN PF4V1 S100B SHPRH TMEM100 TNFRSF10A ULBP1

Column: 41598_2025_25463_MOESM5_ESM.xlsx-Table_S5_PanImmune_GeneSet-Unnamed_131
Genes (19): CHST15 DKK1 EPOR ESM1 FASLG GIMAP2 HLTF IL17RB IL36R KIR3DL3 MGME1 MMP9 MT1F PLA2G2D PROCR S100A9 SRM TNFRSF17 TNIK

Column: 41598_2025_25463_MOESM5_ESM.xlsx-Table_S5_PanImmune_GeneSet-Unnamed_132
Genes (21): ADRM1 CYB561A3 DEFB4B EBI3 EPSTI1 EVC FAM3B FAS GFI1 IL17RC IL20RA LPAR2 MKRN1 MT3 PRICKLE2 RAB3B RAET1E RNF168 S100A8 TLR4 TMT1A

Column: 41598_2025_25463_MOESM5_ESM.xlsx-Table_S5_PanImmune_GeneSet-Unnamed_133
Genes (21): ADK BPIFB4 ECPAS EDN1 EVI2B FAM3C GBP2 GZMB IFNG IL17RD IL20RB IL32 KCTD1 MEF2C MTHFD1 NLN RAET1L S100A11 SIGLEC1 SPRTN TSPAN18

Column: 41598_2025_25463_MOESM5_ESM.xlsx-Table_S5_PanImmune_GeneSet-Unnamed_134
Genes (21): APBB1 CD1B CORO2B CTLA4 EDN2 F13B FABP4 FAM3D GBP1 IFNAR1 IL17RE IL21R MARCKS MT1F MVD PRF1 RNF8 RUNX3 SPAG11B TRPC4AP UBR1

Column: 41598_2025_25463_MOESM5_ESM.xlsx-Table_S5_PanImmune_GeneSet-Unnamed_135
Genes (20): A2M ARHGEF26 ARL4C AZU1 CASP3 CD209 CD86 EDN3 FASLG GATA3 IL18R1 IL22RA1 MAP4K1 MXI1 PTK2B RAET1G RNF4 RUBCNL TIGD3 TNFRSF12A

Column: 41598_2025_25463_MOESM5_ESM.xlsx-Table_S5_PanImmune_GeneSet-Unnamed_136
Genes (20): BID EGF ERICH5 FAU FGF1 GALT ID2 IL18RAP IL22RA2 MAP3K8 MYBL1 NFKB1 PDIA2 PYHIN1 RPS2 RTN3 TPI1 UBE2V2 UBXN1 WDR83OS

Column: 41598_2025_25463_MOESM5_ESM.xlsx-Table_S5_PanImmune_GeneSet-Unnamed_137
Genes (17): APOBEC3G EPGN ERAP1 FCER1G FGF10 GABARAPL1 HAS2 IL1R1 IL23R LYN LYZ MYBL2 MYOCD RRM2 SPN STX7 UBE2N

Column: 41598_2025_25463_MOESM5_ESM.xlsx-Table_S5_PanImmune_GeneSet-Unnamed_138
Genes (18): APOO BEX2 CD1D CREB5 EPO FABP6 FCGRT FGF11 FYN H2AX IL1R2 IL27RA LY86 MYCBP PLAAT4 RPS6KA1 TAPBPL TNFRSF25

Column: 41598_2025_25463_MOESM5_ESM.xlsx-Table_S5_PanImmune_GeneSet-Unnamed_139
Genes (18): CHAF1A EREG FBXO41 FCN1 FGF12 FYB1 HLA-DPA1 HOXB2 ICOS IL1RAP IL2RA IRAG2 KIR2DL5A MYL6 NOD2 PPP1R14A RNH1 RPS6KA5

Column: 41598_2025_25463_MOESM5_ESM.xlsx-Table_S5_PanImmune_GeneSet-Unnamed_140
Genes (17): CD2 CD5 ERAP2 ESM1 FGF13 FGR FLT3LG IL2RB IL33R KLHL14 LGALS3BP LHFPL2 MBL2 MRPL37 NCOA3 RNF149 SETMAR

Column: 41598_2025_25463_MOESM5_ESM.xlsx-Table_S5_PanImmune_GeneSet-Unnamed_141
Genes (18): ADA BLM FAM3B FGF14 FHIT FHL2 GPR132 GSTCD IL2RG IL36R LGALS9 NLN RALGAPB RBP1 RNF144B RUNX1T1 TMCC3 ULBP3

Column: 41598_2025_25463_MOESM5_ESM.xlsx-Table_S5_PanImmune_GeneSet-Unnamed_142
Genes (17): DIRAS3 FAM3C FBLN5 FGF16 FOXO1 HLA-DQB1 IL20RA IL31RA JAKMIP1 LARGE2 NME1 RNF135 SDC1 TLR2 ULBP2 WRN ZC3H12D

Column: 41598_2025_25463_MOESM5_ESM.xlsx-Table_S5_PanImmune_GeneSet-Unnamed_143
Genes (17): CCDC80 CSF2RB EEIG1 FAM3D FGF17 FLI1 IL20RB IL2RA IL3RA KYNU MGAT4A NUDT1 RECQL4 RNF130 SLC40A1 ULBP1 WDR54

Column: 41598_2025_25463_MOESM5_ESM.xlsx-Table_S5_PanImmune_GeneSet-Unnamed_144
Genes (19): ATM DNAJC8 DUSP2 EEIG1 FASLG FGF18 FLT3LG IL21R IL4R KIR3DL3 KLHL14 NUP107 PLAU RCSD1 REEP1 RNF13 RNF138 S100G SCIMP

Column: 41598_2025_25463_MOESM5_ESM.xlsx-Table_S5_PanImmune_GeneSet-Unnamed_145
Genes (18): BIRC3 DCLRE1A DUSP16 FGF1 FGF19 FOLR2 IL1B IL22RA1 IL5RA KLF1 NUTF2 OXCT1 PLAC9 PSEN2 RAET1E RMDN1 RMND5B RNASE6

Column: 41598_2025_25463_MOESM5_ESM.xlsx-Table_S5_PanImmune_GeneSet-Unnamed_146
Genes (17): CTSC DCLRE1B DPP4 ENO1 FGF10 FGF2 FPR1 IL22RA2 IL6R KDM4B MYEF2 MZB1 OSBPL8 PAEP RAET1L RNASE1 WWP1

Column: 41598_2025_25463_MOESM5_ESM.xlsx-Table_S5_PanImmune_GeneSet-Unnamed_147
Genes (18): CSF2RB DOCK9 FGF11 FGF20 FUCA1 HJV HRK IL23R IL7R IQSEC1 KAZN MAP3K8 PA2G4 PRKD1 RHOG RPA4 TARP UBR1
